Paper: PMC5008038
Gene lists read by software from the paper's tables and supplementary files (Rummagene). Names were converted to human gene symbols, whatever the organism studied; row order is not kept.

Column: v1.xml-Table_1-Antibody
Genes (6): DDIT3, ATR, ATG5, ULK1, ATM, BECN1
